Paper: PMC8221017
Source: Rummagene, which extracts columns of genes from supplementary tables. Genes are given as human symbols even where the study used another organism, and not in the table's order.

Column: v1.xml-Table_III-Gene
Genes (7): IFITM1 IL6 NFKB1 NFKB2 PUM1 RELA SNAI2
